Source: Rummagene, which extracts columns of genes from supplementary tables. Genes are given as human symbols even where the study used another organism, and not in the table's order.

Genes (446): IMPA1 CDC42BPB MYO1D HACD2 ETFB ACTG1 FLOT2 PYGB ACACB HNRNPF ARPC4 ABCE1 FN1 PLEC TUFM ADH1A ADH5 PGAM2 RRAS XPO1 DOCK6 PHB1 BCAP31 EHD2 UCP1 BCAM SLC25A6 CBX3 PEBP1 CDK18 CNN3 STK4 DNM2 DPEP1 PGM2 EPB42 PSMD1 PON1 PSMD3 SEPTIN7 TLN1 MYO1C CYB5B PPP1CA ABCD3 ACADM RAB10 TNNC2 AP2B1 CNDP2 REEP5 STAT3 HMGB1 ACLY GPX1 PSMD6 CBR1 LAMB1 SPTBN1 MYO1B CPT1B CNN2 TGM3 UBA1 PSMD2 PUF60 PYGL FAS UQCRC2 AQP1 GANAB ACAP2 RAB1A RAB35 MAP4 DLD COPG2 ANK1 DTNA NAMPT EIF3C RPN1 UBB CDC42BPG NMT1 TAP2 GCN1 AQP5 CPNE3 PGM1 LMNB1 ANXA7 KTN1 DHX9 LDHB SERPINF2 STAT1 GNA13 PLCB1 MYLK KPNB1 AP2A1 RAP1B EEF1A1 SMG7 XDH FLII HNRNPD NSF RP2 LIMS1 RAN MTARC2 SND1 ANXA2 DCTN2 DDAH2 GSTM1 EEF1G ECI1 PDIA3 PRDX1 ARF4 SURF4 PRDX2 GSTP1 PLVAP DCN POSTN PRDX5 PDIA4 ISOC1 NCKAP1 GPRC5A SYNJ1 PDIA6 IPO9 FHL1 ACAA1 CFB EPPK1 MMP9 CPT2 FABP4 HSPB1 PCCB ARF5 COPA DPP3 TNPO1 TPPP3 CAP1 PA2G4 TPP2 CYCS GNAQ GSTM2 CDS2 CYP21A2 MYH8 TJP2 AHCY CD36 RBBP4 MYH6 CAPZB RAB5C MYH11 PPM1F LRP1 DDB1 MGST1 F13A1 FKBP4 CALM2 LIFR PARK7 GP1BB RAB5A APOA1 PGAM1 IPO5 ADD1 ALDOA ATG7 CSRP1 DHX15 MTCH2 PRG4 ANXA1 PPP2R1A RPL14 GSTA3 PRDX6 ROCK1 G6PD MCAM ACTN4 LMNA HACD3 MACF1 ADK LBR SDHA CAND1 ACTN1 CERS2 HSPA9 EHD4 FHOD1 DDX5 EHD1 ABR SPTA1 GNAO1 IDH3A ACTB HK2 VAT1 CALR RTN3 ANXA3 DNPEP TTC38 SNTB1 KLC1 PYGM BHMT EIF3B SRRT EPS15 CMC1 HK1 GSTO1 DBNL USO1 CTH KRT7 QDPR GSTA4 LAMC1 TPM2 MYH1 CCAR2 CPT1A ANXA4 SYPL1 PARVB TKT STT3A PPP1R3A PSME1 ALDH2 MYOF COPB1 RHOA PDE5A RAB4B STIP1 APEH ACOT2 VPS35 HNRNPM ACSL1 SCN2A H2AZ1 CNN1 ANXA5 GPX4 RAB14 RHOG CSAD ACACA RGS11 RAC2 VDAC2 AP2A2 RAB1B RAB12 ANXA11 RACK1 COMT MAL2 FBLN5 CDC42 CLIC1 IVD PI4KA TPM3 ACOT9 SNTB2 LDHA NME1 AHSG TLN2 INMT RAB8A PTBP1 GSTK1 DPP4 ACE UQCRC1 SFXN3 IDE PARVA LUM SDHB AP1G1 EEF2 GPD2 ACADL HADHB CSE1L ARPC2 GNAI2 PTGIS EIF3L KRT8 VDAC1 CAV1 VDAC3 MYH14 EIF3D ANXA6 HNRNPK PZP PCCA FERMT3 MCCC1 PEPD FLNB RRAS2 GNA11 UBE2N MYH10 DDX17 ZMPSTE24 GLOD4 NIBAN1 AGO2 C6orf58 NID1 KNG1 TPM1 HNRNPU TPM4 PLBD1 OAT TANC1 P4HB ACAT1 RAB7A LAMB2 PCBP2 RSU1 GBP2 ITIH1 CCN6 CYB5A SAR1A MVP HADHA MYADM MCU COPG1 UBR4 MYH9 CLIC5 LYN COX5B MT-CO2 CAPG MYH3 ILK MCAT RAP1A RASIP1 SLC25A10 OSTF1 VCL SPAG1 CLIC4 BLVRB SKIC8 TGM2 ESYT1 AOC3 ESYT2 FMO2 ARF3 DCTN1 RAB3D ETFA GSTM5 PPIA HYOU1 CDC37 ERVMER34-1 SFPQ PCBP1 FLNA ACTN2 KIF5B FLNC THOP1 PRDX3 RAC1 CDK9 ARCN1 PSMD5 COPZ1 ACSL5 AP1B1 ASAH1 MYL6 TXNRD1 SF3B1 CPNE1 CRIP2 WDR1 FDPS ACTC1 SACM1L PGK1 VSX2 HAGH DECR1 SLC44A2 BLMH COPB2 FMO1 EIF3A IPO7 RAB5B SPON1 ACTN3 SNX3 GSX1 PON3 PGS1 ABCD2 FABP5 PSMG1 H1-0 COTL1 PDXK
Column: mmc2.xlsx-Fig_2F-G-FIG_2F

Paper: PMC12966709
